Paper: PMC10499045
Source: Rummagene, which extracts columns of genes from supplementary tables. Genes are given as human symbols even where the study used another organism, and not in the table's order.

Column: JEM_20221466.nxml-Table_1-Symbol
Genes (20): IFIT1, CASP1, PIM1, CMPK2, SLFN13, IRF7, ISG15, TAP1, IFIT3, FOXP3, RSAD2, HLA-DRB5, GBP5, CDKN1B, GBP6, CCND2, CCL5, IFIT1B, IFI16, USP18
